Paper: PMC13394069
Gene lists read by software from the paper's tables and supplementary files (Rummagene). Names were converted to human gene symbols, whatever the organism studied; row order is not kept.

Column: CAS-9999-0-s008.docx-0-Symbol; CAS-117-2659-s003.docx-0-Symbol
Genes (63): ABTB2, AGPAT3, ANO10, ANO9, ARHGEF10, BICDL1, C1QTNF2, C2orf15, CA9, CCDC190, CCDC80, CDC42BPG, CEP170, CTAGE15, CTAGE8, DENND2B, DMBT1, EPCAM, EPPK1, FDX1, FGD4, GDF15, GRAMD1B, HBE1, HBEGF, HOOK1, INHBE, LAIR2, LCOR, LMO4, LRRN4, MACC1, MAPK6, MPZL3, MYH15, MYPN, N4BP2, NDRG1, NEURL2, PDE4B, PDZD8, PLAAT1, PLAU, PRAG1, PTPN22, RELCH, RGPD8, S100A14, SH3TC2, SLAMF7, SLC2A10, SPTSSA, STYK1, SYTL1, TCAF2, TIGD7, TJP3, TMEM187, TNFSF8, TSPAN13, YAE1, YY2, ZNF165

Column: CAS-9999-0-s003.docx-0-Gene_Symbol; CAS-117-2659-s005.docx-0-Gene_Symbol
Genes (1026): ABCE1, ABI1, ACOT7, ACP1, ACSL1, ACTA1, ACTB, ACTN4, ACTR2, ACTR3, ADAD2, ADAMTS14, ADAR, ADD1, ADD3, ADRM1, AFTPH, AHCY, AHNAK, AHSA1, AKAP8L, AKR7A2, ALB, ALDOA, ALYREF, ANKRD28, ANKRD44, ANKRD52, ANLN, ANP32A, ANXA2, API5, APOBEC3C, ARF3, ARF4, ARFGAP2, ARFGAP3, ARGLU1, ARHGEF10, ARID3A, ARL1, ASMTL, ATG3, ATG9A, ATL2, ATL3, ATP5F1C, ATP6V0A1, ATP6V0C, ATP6V0D1, ATP6V1B2, ATXN2L, BAG2, BAG6, BAIAP2L1, BAP1, BCCIP, BCL10, BCLAF1, BCR, BICD2, BIN3, BLM, BMP2K, BMS1, BOD1L1, BRK1, BST2, BTAF1, BTBD1, BUB3, C1orf174, C1orf35, C1orf52, C9orf72, CABIN1, CACYBP, CAD, CALD1, CAMSAP3, CAND1, CANX, CAPN2, CAPRIN1, CAPZA1, CAPZA2, CAPZB, CARM1, CARS1, CASK, CBL, CBLL1, CBX3, CCAR2, CCDC144A, CCDC50, CCDC9, CCN1, CCNC, CCNH, CCNJ, CCNT1, CCT2, CCT3, CCT4, CCT5, CCT6A, CCT7, CCT8, CDC20, CDC34, CDC42BPB, CDCA4, CDK1, CDK5RAP1, CDK7, CDK9, CENATAC, CEP170, CFAP20, CFAP43, CFAP97, CFL1, CGGBP1, CHERP, CHORDC1, CHTOP, CIAPIN1, CIRBP, CIT, CLASP1, CLINT1, CLK4, CLNS1A, CNBP, CNDP2, CNN2, CNN3, CNOT1, CNOT12, CNOT2, COPS2, COPS3, COPS4, COPS5, COPS6, COPS7A, COPS7B, COPS8, CORO1C, CPNE7, CPSF1, CPSF6, CPSF7, CRIP2, CRKL, CRYBG2, CSE1L, CSK, CSNK1A1, CSNK2A1, CSNK2A2, CSNK2B, CSRP1, CSRP2, CSTB, CSTF1, CTNND1, CTPS1, CTPS2, CTTN, CTTNBP2NL, CTU2, CWF19L2, CXXC1, CYFIP1, CYFIP2, CYLD, CYRIB, DARS1, DAZAP1, DCAF13, DCAF7, DCTD, DCUN1D5, DDB1, DDX1, DDX10, DDX17, DDX19B, DDX39B, DDX3X, DDX41, DDX46, DDX5, DEK, DHCR24, DHX15, DHX36, DHX9, DICER1, DIRAS2, DIS3L, DKC1, DLG1, DNAH14, DNAJA1, DNAJA2, DNAJA4, DNAJC2, DNM1L, DNMBP, DNPEP, DOCK7, DPP9, DRG1, DSTN, DTYMK, DUT, DYNC1H1, DYNLL1, DYNLL2, DZIP1L, EEF1A1, EEF1B2, EEF1D, EEF1G, EEF2, EFL1, EFTUD2, EGLN1, EIF3A, EIF3B, EIF3CL, EIF3D, EIF3E, EIF3F, EIF3H, EIF3I, EIF3J, EIF3L, EIF4A1, EIF4B, EIF4E, EIF4E2, EIF5AL1, EIF5B, ELAVL1, ELOB, ELOC, ELP3, ELP4, ELP5, ELP6, ENO1, ENO2, EPRS1, ERCC2, ERCC3, ERH, ESYT1, ETF1, EWSR1, EXOSC1, EXOSC2, EXOSC3, EXOSC4, EXOSC6, EXOSC7, EXOSC9, F5, FAF1, FAM120A, FAM120B, FAM133B, FANCD2, FARSA, FARSB, FASN, FAU, FBL, FBXO22, FCMR, FDX1, FHL2, FIP1L1, FKBP15, FLII, FLNA, FLNB, FLYWCH2, FN3K, FN3KRP, FNBP1L, FNBP4, FOXP1, FRG1, FRMD4A, FUBP3, FUS, FXR2, FYTTD1, G3BP1, G3BP2, G6PD, GAPDH, GAR1, GART, GCLM, GEN1, GET3, GFPT1, GIGYF2, GLRX, GLRX3, GMPS, GNAT3, GNB1L, GNB4, GNPDA1, GNPDA2, GNS, GOPC, GPS1, GRB2, GRPEL1, GRWD1, GSC, GSPT1, GSR, GSTM3, GSTP1, GTF2H2, GTF2H3, GTF2H4, GTF3C5, H1-3, H2AC20, H2BC18, HABP4, HAT1, HBD, HBS1L, HCFC1, HDAC1, HDGF, HEATR5B, HEXIM1, HIC1, HMGA1, HMOX1, HNRNPA1L3, HNRNPA2B1, HNRNPC, HNRNPF, HNRNPH1, HNRNPH2, HNRNPK, HNRNPL, HNRNPM, HNRNPR, HNRNPU, HPRT1, HROB, HSP90AA1, HSP90AB1, HSP90B1, HSPA1B, HSPA4, HSPA5, HSPA8, HSPA9, HSPB1, HSPD1, HSPH1, HTATSF1, IARS1, IFIH1, IGF2BP1, IGF2R, IK, ILF2, ILF3, ILK, IMP3, IMPDH2, IPO5, IPO8, IPO9, IQGAP1, IQSEC1, IRAK1, IVNS1ABP, JUN, JUNB, KARS1, KEAP1, KHDRBS1, KHSRP, KIF18B, KIF1C, KIF23, KIF2C, KIFC1, KLHL26, KPNA1, KPNA2, KPNB1, KRI1, KRR1, KRT1, KRT10, KRT2, KRT9, LANCL2, LARP1, LARP4B, LASP1, LCP1, LGALS1, LIAT1, LIMA1, LIN7C, LNPEP, LRCH1, LRCH3, LRRC59, LRRFIP1, LSG1, LSM12, LSM14A, LTV1, LUC7L2, LUC7L3, LUZP1, LYPLA2, M6PR, MALT1, MAP2K4, MAP2K6, MAP3K20, MAP4, MAP4K3, MAPK13, MAPKAP1, MAPKAPK3, MAT2A, MAT2B, MATR3, MCM3, MCM3AP, MCM4, MCM5, MCM6, MCM7, MCMBP, MED1, MED12, MED13, MED14, MED15, MED16, MED20, MED27, MED4, MFAP1, MGST1, MKLN1, MLF2, MNAT1, MOB4, MOCS2, MOV10, MPG, MT1X, MTAP, MTHFD1, MTREX, MVB12A, MYADM, MYCBP2, MYD88, MYH9, MYL12B, MYL6, NACA, NAE1, NALCN, NAP1L1, NCBP1, NCBP2, NCDN, NCKAP1, NCKAP5L, NCOA7, NEDD1, NEDD4, NELFB, NELFCD, NEMF, NFATC3, NFKB1, NHLRC2, NIBAN2, NOSIP, NPM1, NPM3, NRBP1, NRDC, NRF1, NSRP1, NTMT1, NTPCR, NUBP2, NUCLEOLIN, NUDC, NUDCD1, NUDT16L1, NUDT21, NUP153, NUP155, NUP214, NUP88, OBI1, OGFR, OLA1, OSBPL11, OSBPL8, OSBPL9, OTUB1, OXNAD1, PABPC1, PABPC4, PABPN1, PACS1, PACSIN2, PAICS, PAIP1, PALS2, PARK7, PAWR, PAXX, PBDC1, PCBP1, PCBP2, PCM1, PCMT1, PCYT1A, PDCD2L, PDCD6, PDCD6IP, PDE12, PDIA3, PDLIM7, PEF1, PELO, PEPD, PFAS, PFDN2, PFKM, PFKP, PFN2, PGAM5, PGM3, PHAX, PHF5A, PHF6, PHGDH, PHKB, PHKG2, PITHD1, PKM, PLAA, PLEC, PLEKHA5, PLG, PLIN2, PLIN3, PLPBP, PODXL, POLD2, POLDIP3, POLR1B, POLR1F, POLR2B, POLR2H, POLR3C, POLR3F, PPA1, PPAT, PPHLN1, PPIA, PPIB, PPIG, PPIL4, PPM1A, PPM1G, PPP1CA, PPP2CB, PPP2R1A, PPP2R2A, PPP6C, PPP6R1, PPP6R2, PPP6R3, PRDX1, PRDX2, PRDX4, PRDX5, PRDX6, PRIM2, PRKAR2A, PRKCSH, PRKDC, PRMT1, PRMT5, PRPF38A, PRPF38B, PRPF40A, PRPF8, PRPS2, PRRC2A, PRRC2C, PRUNE1, PSMA1, PSMC1, PSMC2, PSMC3, PSMC5, PSMC6, PSMD1, PSMD2, PSMD9, PSME1, PSME2, PSME3, PTBP1, PTGES3, PTPN11, PTPRE, PTX3, PUF60, PURA, PUS7L, PXN, PYCR3, PYGB, RAB10, RAB11A, RAB11FIP4, RAB14, RAB18, RAB1A, RAB1B, RAB28, RAB2A, RAB3C, RAB5C, RAB7A, RAC1, RACGAP1, RACK1, RAD21, RAN, RANBP10, RBBP6, RBBP7, RBIS, RBM10, RBM14, RBM15, RBM17, RBM22, RBM25, RBM3, RBM39, RBM4, RBM5, RBM6, RBM7, RBMX, RCC2, RCL1, RECQL, REEP5, RELA, RFC3, RFC4, RHOC, RICTOR, RIOK1, RIOK2, RIOK3, RIPK2, RNF113A, RNF114, RNGTT, RNH1, RNMT, RNPS1, ROCK2, RP9, RPL10, RPL10A, RPL11, RPL12, RPL13, RPL13A, RPL14, RPL15, RPL17, RPL18, RPL18A, RPL19, RPL21, RPL22, RPL22L1, RPL23, RPL23A, RPL24, RPL26, RPL27, RPL27A, RPL28, RPL29, RPL3, RPL30, RPL31, RPL34, RPL35, RPL35A, RPL36, RPL36AL, RPL37A, RPL38, RPL39, RPL4, RPL5, RPL6, RPL7, RPL7A, RPL8, RPLP0, RPLP1, RPLP2, RPS10, RPS11, RPS12, RPS13, RPS14, RPS15, RPS15A, RPS16, RPS17, RPS18, RPS19, RPS2, RPS20, RPS21, RPS23, RPS24, RPS25, RPS26, RPS27, RPS27L, RPS28, RPS29, RPS3, RPS3A, RPS4X, RPS5, RPS6, RPS7, RPS8, RPS9, RPSA, RRM1, RRM2, RRM2B, RTCB, RTF1, RTKN, RTN3, RTN4, RTRAF, RUVBL1, RUVBL2, S100A16, S100A2, S100A6, SACK1H, SAP18, SAP30BP, SCAMP1, SCAMP2, SCAMP3, SDCCAG8, SEC13, SEC16A, SEC23A, SEC24C, SEPSECS, SERBP1, SERPINB1, SERPINB6, SERPINB8, SERPINE1, SESN1, SETD1A, SF1, SF3A1, SF3A2, SF3A3, SF3B1, SF3B2, SF3B3, SF3B4, SF3B5, SF3B6, SFPQ, SFSWAP, SHC1, SHCBP1, SIK2, SIRT1, SKP1, SLAIN2, SLBP, SLC38A1, SLC4A1AP, SLC7A6OS, SLU7, SMC1A, SMC3, SMCR8, SMNDC1, SMTN, SMU1, SMURF1, SMYD5, SNRNP200, SNRPA1, SNRPB, SNRPB2, SNRPD1, SNRPD2, SNRPD3, SNRPE, SNRPG, SNX1, SNX33, SNX9, SON, SORT1, SP100, SPATS2, SPECC1, SPRYD3, SPRYD7, SQSTM1, SRFBP1, SRGAP2, SRP14, SRP72, SRPK1, SRRM2, SRRT, SRSF1, SRSF10, SRSF11, SRSF3, SRSF6, SRSF7, SRSF8, SRSF9, SSRP1, SSX2IP, STAG2, STARD7, STAU1, STRAP, STRIP2, STRN, STRN3, STRN4, STX12, STX6, STX7, SUGT1, SUPT16H, SUPT4H1, SUPT5H, SUPT6H, SYNGR2, SYNRG, SYPL1, TAF2, TAF4, TAF5, TAF7, TAF9B, TARDBP, TBC1D15, TBCB, TCAF1, TCF25, TCOF1, TCP1, TDP2, TEX11, TFIP11, TFRC, THOC3, THOP1, THRAP3, TIFA, TJP1, TJP2, TK1, TMA16, TMA7, TMED10, TMEM123, TMOD1, TMOD3, TMPO, TNPO1, TOP1, TPD52, TPD52L2, TPM3, TRA2A, TRA2B, TRAF2, TRIM25, TRIM26, TRIM28, TRIM33, TRIP11, TRIP6, TRIR, TRMT112, TSC22D4, TSG101, TSLIG3A, TTC4, TUBA1C, TUBA4A, TUBAL3, TUBB, TUBB1, TUBB2A, TUBB3, TUBB4B, TUBG1, TUFM, TXN, TXNRD1, U2SURP, UBA1, UBA52, UBA6, UBAP2, UBE2L6, UBE2NL, UBE2R2, UBE3A, UBQLN1, UBR4, UBR5, UBTF, UCK2, UPF1, UPP1, USP10, USP22, USP5, USP9X, VAMP3, VAT1, VBP1, VCP, VIRMA, VPS37B, WAPL, WARS1, WASF1, WASF2, WASHC2A, WASHC3, WASHC4, WASHC5, WDHD1, WDR37, WDR41, WDR5, WDR6, WDR82, WTAP, XPO1, XPO4, XPO5, XPOT, XRCC5, XRCC6, XRN2, YBX1, YBX3, YEATS2, YLPM1, YWHAB, YWHAE, YWHAZ, ZC2HC1A, ZC3H14, ZC3H15, ZC3H18, ZC3H4, ZC3H8, ZC3HAV1L, ZFR, ZNF121, ZNF207, ZNF622, ZRANB2, ZYX

Column: CAS-9999-0-s001.docx-0-Gene; CAS-117-2659-s009.docx-0-Gene
Genes (175): ACTA1, ACTA2, ACTB, ACTC1, ACTG1, ACTG2, ADAMTS3, ALB, ALDH18A1, AMOT, ANKRD13B, APOB, ATAD5, ATP5F1B, AZGP1, BAHCC1, BRAP, C3, C4A, C4B, C5, C8G, C9, CALML5, CCNT1, CETP, CHD8, CKAP4, CLTC, CLU, COL1A1, COL1A2, CPEB4, CSE1L, DCD, DHX15, DICER1, DNAAF5, DPP9, EEF1A1, EEF1A2, EEF1G, EEF2, ENO1, ENO2, ENO3, EVC2, FGB, FGG, FLG2, GANAB, H1-0, H1-1, H1-2, H1-3, H1-4, H1-5, H1-6, HBA1, HPX, HRG, HS3ST5, HSP90AA1, HSP90AB1, ISG15, ITIH2, ITIH4, KIF20B, KRT1, KRT10, KRT14, KRT16, KRT17, KRT18, KRT19, KRT2, KRT20, KRT23, KRT25, KRT27, KRT28, KRT3, KRT31, KRT32, KRT33A, KRT33B, KRT34, KRT35, KRT36, KRT5, KRT6A, KRT6B, KRT71, KRT72, KRT77, KRT78, KRT79, KRT80, KRT81, KRT82, KRT83, KRT84, KRT85, KRT86, KRT9, KRTAP13-1, KRTAP13-2, LCN1, LETM1, LGALS7, LOC100653049, LRCH1, LYZ, MANF, MCCC1, MEPCE, NCBP1, NUFIP2, OASL, OVOL2, PC, PCCA, PDE6H, PDE8B, PDIA3, PKM, PLEKHH2, PLOD1, POTEE, POTEF, POTEI, POTEJ, RINT1, RPS27A, SAFB, SAFB2, SERPINA1, SERPINA5, SERPINB3, SERPINB4, SERPINC1, SHROOM3, TCOF1, TGFBI, THOP1, TIMELESS, TNRC18, TOP1, TRAP1, TTR, TUBA1A, TUBA1B, TUBA1C, TUBA3C, TUBA3D, TUBA3E, TUBA4A, TUBA4B, TUBA8, TUBB, TUBB2A, TUBB2B, TUBB3, TUBB4A, TUBB8, TUFM, UBA52, UBB, UBC, URI1, XRCC5, ZNF143, ZNF280C, ZNF280D, ZNF281
